Paper: PMC4320123
Source: Rummagene, which extracts columns of genes from supplementary tables. Genes are given as human symbols even where the study used another organism, and not in the table's order.

Column: v1.xml-Table_1-Gene
Genes (16): LHFPL2, HMOX1, RBMX, PLEKHO2, FZD7, BCL3, IL17RA, NFKBIZ, LITAF, CTSL, SLC16A3, ISG20, FERMT3, CCNB1IP1, CYTH4, LSP1
